Paper: PMC7188838
Gene lists read by software from the paper's tables and supplementary files (Rummagene). Names were converted to human gene symbols, whatever the organism studied; row order is not kept.

Column: 41598_2020_Article_63183.nxml--Gene
Caption: gain/loss, inframe insertions/deletions, splice-site mutations in genes regulating Aß degradation in SVID patients (9/96 [9.**4**)  Loss of function mutations detected in the SVID and HEX cohortMMEPLATIDEMMP3LRP1MEP1BAPPADAM17BACE1APBA1ACECST3ECE2
Genes (13): ACE, ADAM17, APBA1, APP, BACE1, CST3, ECE2, IDE, LRP1, MEP1B, MME, MMP3, PLAT

Column: 41598_2020_63183_MOESM5_ESM.xlsx-S1-GENE
Caption: Supplementary Tables
Genes (29): A2M, ACE, ADAM17, ADAM9, APBA1, APH1B, APLP1, APP, BACE1, BACE2, CST3, CTSB, CTSD, ECE1, ECE2, GPR3, IDE, KLK6, LRP1, LYZ, MEP1B, MME, MMP3, NCSTN, PLAT, PSEN1, PSEN2, SORL1, TTR

Column: 41598_2020_63183_MOESM5_ESM.xlsx-S2-gene
Caption: Supplementary Tables
Genes (9): ABCA7, BIN1, CD2AP, CD33, CLU, CR1, EPHA1, MS4A6A, PICALM

Column: 41598_2020_63183_MOESM5_ESM.xlsx-S4-Gene
Caption: Supplementary Tables
Genes (8): ABCA7, BIN1, CD2AP, CD33, CLU, CR1, EPHA1, MS4A6A
